Gene lists read by software from the paper's tables and supplementary files (Rummagene). Names were converted to human gene symbols, whatever the organism studied; row order is not kept.

Genes (2207): A1CF, A2M, A4GALT, ABAT, ABCA3, ABCA5, ABCA6, ABCA9, ABCB1, ABCB10, ABCC2, ABCC3, ABCC4, ABCC6, ABCC9, ABHD11, ABHD15, ABI3, ABI3BP, ABLIM3, ABO, ACAA2, ACAD10, ACADS, ACAN, ACAT1, ACKR3, ACMSD, ACO1, ACO2, ACOT2, ACOT4, ACP3, ACP5, ACSM2A, ACSM2B, ACSM3, ACTA2, ACTC1, ACVR2B, ACVRL1, ACY3, ADA, ADA2, ADAM10, ADAM15, ADAM19, ADAM23, ADAMTS1, ADAMTS10, ADAMTS15, ADAMTS16, ADAMTS18, ADAMTS19, ADAMTS6, ADAMTS8, ADAMTSL1, ADAMTSL3, ADCY10, ADCY5, ADCY9, ADCYAP1, ADCYAP1R1, ADGRB3, ADGRD1, ADGRF1, ADGRF5, ADGRL4, ADH6, ADISSP, ADM, ADM2, ADRA2C, AEN, AFAP1L1, AFP, AGAP2, AGAP3, AGFG2, AGMAT, AGPAT2, AGPAT3, AGT, AGXT2, AHCYL1, AHNAK2, AIF1, AIG1, AJAP1, AK4, AK7, AKAP1, AKAP19, AKAP7, AKT3, ALDH1A1, ALDH1A2, ALDH1B1, ALDH1L1, ALDH2, ALDH3B1, ALDH4A1, ALDH6A1, ALDOC, ALKBH2, ALOX12, ALPL, ALX3, AMACR, AMBP, AMIGO2, AMN, AMN1, ANGPT2, ANGPTL1, ANGPTL3, ANGPTL4, ANK2, ANK3, ANKDD1B, ANKRD23, ANKRD34C, ANKRD44, ANKS4B, ANO5, ANO9, ANPEP, ANXA2, ANXA2R, ANXA3, ANXA4, ANXA5, AOC1, AP1M2, AP2S1, AP4B1, AP5B1, APCDD1L, APLN, APLNR, APOA1, APOB, APOC3, APOD, APOE, APOL6, APOLD1, APOM, AQP1, AQP6, ARAP3, ARGLU1, ARHGAP26, ARHGAP32, ARHGDIB, ARHGDIG, ARHGEF10L, ARHGEF15, ARHGEF25, ARHGEF28, ARHGEF38, ARHGEF6, ARID3A, ARID5A, ARL15, ARNT2, ARPC2, ARRB1, ARRDC2, ARSD, ARSI, ARSJ, ART5, ARTN, ASAH1, ASGR1, ASIC2, ASPA, ASPG, ASPH, ASRGL1, ASS1, ASTN1, ASTN2, ATAD3B, ATE1, ATP12A, ATP13A3, ATP1B1, ATP5F1E, ATP5MF, ATP5MG, ATP5PO, ATP6V0A1, ATP6V0A4, ATP7B, ATP8B1, ATRNL1, AUNIP, AURKB, AVPR1B, AZGP1, B2M, B3GALT2, B3GAT1, B3GNT9, B4GALT2, B4GALT5, BAALC, BABAM1, BAIAP2L2, BAMBI, BARX1, BASP1, BATF2, BCAT1, BCAT2, BCHE, BCL11B, BCL2L13, BCL6B, BDKRB2, BDNF, BEND4, BEX3, BHLHE40, BHMT, BICC1, BID, BIN1, BIVM, BKGD, BLNK, BLOC1S1, BLOC1S5, BMAL2, BMF, BMP3, BMP5, BMP8B, BMPER, BMPR1B, BMX, BNC2, BNIP3, BOP1, BPHL, BRINP1, BRINP2, BRSK1, BSN, BSND, BSPRY, BTBD6, BTBD8, BTD, BTNL9, C10orf67, C11orf87, C11orf96, C12orf57, C15orf61, C16orf89, C18orf63, C1QBP, C1QTNF3, C1R, C1orf115, C1orf116, C1orf21, C1orf210, C1orf216, C1orf53, C1orf54, C2CD4B, C2orf72, C3, C3orf70, C4A, C6, C6orf132, C6orf163, CA10, CA2, CA4, CACNA2D1, CACNA2D4, CADM2, CADPS2, CALCRL, CALD1, CALHM2, CALM1, CAMK2N1, CAMK4, CAMKK2, CAMSAP3, CAMTA1, CAPN12, CAPN3, CAPN6, CASP10, CASP4, CASP9, CASR, CATSPER2, CAV1, CAVIN1, CAVIN3, CBARP, CBFB, CBLC, CBLN1, CBLN2, CCDC148, CCDC158, CCDC160, CCDC198, CCDC28B, CCDC3, CCDC30, CCDC47, CCDC68, CCDC85B, CCL2, CCM2L, CCNE1, CCNL2, CCNQ, CCSER1, CD109, CD164, CD200, CD24, CD34, CD4, CD40, CD46, CD55, CD83, CD8A, CD9, CD93, CDC37, CDC42EP5, CDC6, CDH1, CDH11, CDH13, CDH16, CDH17, CDH18, CDH2, CDH5, CDH8, CDH9, CDHR2, CDHR3, CDHR5, CDK17, CDK2AP1, CDKL2, CDKN1A, CDS1, CEBPA, CECR2, CELSR1, CEMIP2, CENPW, CEP55, CERS2, CERT1, CES4A, CFAP161, CFAP20, CFAP221, CFAP43, CFAP69, CFAP91, CGN, CHAC1, CHDH, CHODL, CHPT1, CHRM3, CHRNA4, CHST1, CHST10, CHST13, CHST15, CHST3, CHST6, CHST7, CHST9, CHSY3, CIDEB, CIMAP3, CISD1, CITED2, CKB, CLBA1, CLCN5, CLCNKA, CLDN10, CLDN11, CLDN19, CLDN2, CLDN4, CLDN5, CLDN6, CLDN7, CLEC14A, CLEC18A, CLEC18B, CLEC18C, CLEC1A, CLEC2B, CLMN, CLRN3, CLSTN3, CLU, CLUL1, CMTM4, CNKSR2, CNNM3, CNR1, CNRIP1, CNTNAP4, COA4, COBL, COBLL1, COL11A1, COL12A1, COL15A1, COL16A1, COL19A1, COL22A1, COL24A1, COL6A6, COL8A2, COL9A1, COL9A3, COLEC12, COMMD6, COMMD8, COPG2, COPS9, CORIN, CORO1A, COX6A1, COX6C, COX7A1, COX8A, CPD, CPE, CPEB2, CPEB4, CPM, CPNE2, CPPED1, CPS1, CPT1C, CPXM2, CRABP2, CRAT, CRB1, CRB3, CREG2, CREM, CRIP2, CRLF1, CRMP1, CROT, CRTAC1, CRY2, CRYAB, CRYL1, CRYZ, CSF2RB, CSGALNACT1, CSMD3, CSNK1G2, CSNK2B, CSPG4, CSRP1, CSRP2, CST5, CTHRC1, CTNNA2, CTSB, CTSH, CTSV, CTSZ, CUBN, CX3CL1, CXADR, CXCL10, CXCL12, CXCL14, CXCR4, CYB5A, CYB5R2, CYBRD1, CYP26B1, CYP27A1, CYP2U1, CYP4V2, CYRIA, CYS1, CYSLTR1, DAB2, DACT2, DAPK3, DAPL1, DBNDD1, DBT, DCAF12L2, DCAF6, DCBLD1, DCDC2, DCHS2, DCLK1, DCN, DCPH1, DCUN1D3, DCUN1D4, DCX, DDC, DDI2, DDIAS, DDIT4L, DDN, DDX19A, DEFB1, DEGS2, DENND11, DENND1C, DENND2D, DENND5B, DEPDC1B, DEPP1, DEPTOR, DEUP1, DGKD, DGKK, DGKZ, DGUOK, DHCR24, DHRS11, DIAPH1, DIAPH2, DIO1, DIPK1C, DIPK2B, DISC1, DLAT, DLEU7, DLG2, DLGAP1, DLK1, DLL4, DLX5, DMTN, DNAH11, DNAH6, DNAH7, DNAJC16, DNAJC9, DNAL1, DNALI1, DNER, DOCK4, DOCK6, DOCK8, DOCK9, DOK6, DPEP1, DPF1, DPP10, DPP4, DPP6, DPYS, DRAM1, DRC7, DSC2, DSC3, DSCAML1, DSG2, DTX3L, DTX4, DUSP1, DUSP2, DUSP26, DUSP4, DUSP5, DUSP6, DUSP9, DYNC2LI1, DYNLT5, DYRK3, DYSF, E2F1, EAF1, EBPL, ECM1, ECRG4, EDNRB, EEF1D, EFCAB13, EFCAB14, EFHC2, EFHD1, EFHD2, EFNA3, EGF, EGFL6, EGFL7, EGFLAM, EHD1, EHD2, EHF, EHHADH, EIF4EBP1, EIF4EBP2, ELAPOR1, ELAVL2, ELF1, ELF3, ELL2, ELMO1, ELOB, ELOVL2, ELOVL7, EMB, EMCN, EMID1, EML6, EMP1, EMP3, EMX1, EMX2, ENAM, ENG, ENOX1, ENPP1, ENPP2, ENPP3, ENPP4, ENPP7, ENTPD1, ENTPD2, ENTPD5, ENTPD7, EOGT, EPB41L4A, EPB41L5, EPCAM, EPCIP, EPHA1, EPHA2, EPHA8, EPHX2, EPHX4, EPPK1, EPS8L2, EPS8L3, EPYC, ERAP1, ERBB2, ERBB3, ERBB4, ERG, ERICH4, ERICH5, ERLIN1, ERMAP, ERMP1, ESAM, ESM1, ESPN, ESRP1, ESRP2, ESRRG, ETNK1, ETS1, ETV1, ETV5, EVA1B, EXOC3L1, EXOC3L2, EZR, F10, F11R, F2, F2RL1, F2RL3, F7, FABP1, FABP2, FABP3, FABP4, FABP5, FADS6, FAM110D, FAM124B, FAM131C, FAM151A, FAM167A, FAM167B, FAM181B, FAM199X, FAM20A, FAM241A, FAM43A, FAM78A, FAM81B, FAM89A, FAP, FAS, FAT3, FAU, FBLN2, FBP1, FBXO25, FCGRT, FCHO2, FCRLB, FES, FGB, FGD4, FGD5, FGF1, FGF12, FGF18, FGF8, FGFR1, FGFR2, FGFR3, FGFR4, FHL1, FHOD3, FIBIN, FILIP1, FILIP1L, FLI1, FLRT2, FLRT3, FLT1, FLT4, FMNL3, FMO1, FMO2, FMO5, FMOD, FN1, FNDC4, FNDC5, FOLR1, FOXO1, FRAT1, FREM1, FREM2, FST, FSTL5, FTCD, FTSJ1, FUCA2, FUT6, FUT8, FUT9, FYB1, FZD5, FZD8, FZD9, G0S2, G6PC1, GABRA1, GABRE, GABRR1, GADD45B, GAL3ST1, GAL3ST3, GALM, GALNT11, GALNT18, GALNT5, GALNTL6, GAP43, GAS2, GAS2L3, GASK1B, GATA2, GATM, GBA3, GBP2, GCA, GCGR, GCH1, GCNT2, GCNT4, GCOM1, GDF11, GDPD5, GFM1, GFOD1, GFPT2, GFRA1, GGT1, GGT6, GIMAP4, GIMAP6, GIMAP8, GIPC2, GJA1, GJA4, GJA5, GJB1, GJB2, GK, GLB1, GLB1L2, GLDC, GLI1, GLIPR1, GLS, GLTPD2, GLYAT, GLYATL1, GLYCTK, GMFG, GMIP, GMNC, GNA14, GNG11, GNG2, GOT1, GPAT3, GPBAR1, GPC5, GPD1, GPHRB, GPR137B, GPR160, GPR4, GPR85, GPRIN3, GPX1, GPX3, GPX7, GRAMD1C, GRAP, GRB14, GRB7, GREB1, GRHL2, GRIA1, GRID2, GRIN3A, GRIN3B, GRK5, GRM8, GRP, GSC, GSTM4, GSTM5, GTF2A2, GTF2E2, GTF3A, GUCY1A1, GUCY1B1, GUK1, GYPC, H2AZ1, H4C1, HACD1, HACD2, HAND1, HAND2, HAO2, HAPLN1, HAVCR1, HBEGF, HDHD3, HECW2, HERC3, HERC6, HEXB, HEY1, HGD, HHEX, HHLA2, HIBADH, HIC1, HID1, HIKESHI, HIRA, HK2, HKDC1, HLA-B, HLA-E, HLX, HMGCLL1, HMGCS2, HMGN3, HMOX2, HNF1A, HNF1B, HNF4A, HNF4G, HNMT, HOGA1, HOMER3, HOMEZ, HOOK1, HOOK2, HOPX, HOXB6, HOXB8, HOXB9, HOXC11, HOXD12, HOXD9, HPD, HPGD, HPN, HRAS, HRK, HS2ST1, HSD17B2, HSD3B7, HSPA12B, HSPE1, HTATIP2, HTR2A, HTR7, HVCN1, HYAL1, HYAL2, ICAM1, ICAM2, ID1, ID3, IER3, IER3IP1, IER5, IFFO1, IFI27L2, IFI6, IFITM2, IFITM3, IFNAR2, IFNLR1, IFRD1, IFT122, IGF1, IGF1R, IGF2BP3, IGFBP2, IGFBP3, IGSF1, IGSF3, IKZF5, IL11, IL11RA, IL16, IL1A, IL1RAPL1, IL34, IL3RA, ILDR2, IMMT, IMPA2, IMPG2, INAFM1, INAVA, INHBA, INHBB, INKA1, INPP5D, IPMK, IQCJ, IQGAP2, IQUB, IRF5, IRF6, ISCU, ISG15, ISG20, ISLR, ISY1, ITGA2, ITGA5, ITGA7, ITGA9, ITGB3, ITGB6, ITGB8, ITM2A, ITM2B, ITPKB, ITPKC, ITPR2, IYD, JADE2, JADE3, JAG1, JAG2, JAM3, JCAD, JDP2, JTB, JUNB, KALRN, KANK3, KANSL1L, KAZALD1, KCNA5, KCNAB1, KCNAB3, KCNE5, KCNH5, KCNH6, KCNH7, KCNJ1, KCNJ15, KCNJ16, KCNJ2, KCNJ8, KCNK2, KCNMA1, KCNN1, KCNN3, KCNQ3, KCTD17, KDELR3, KDF1, KDR, KDSR, KHDRBS2, KHDRBS3, KHK, KHNYN, KIAA0040, KIAA0930, KIAA1191, KIAA1217, KIAA1614, KIAA1958, KIF12, KIF13B, KIF16B, KIF21A, KITLG, KLC3, KLC4, KLF13, KLF14, KLF15, KLF2, KLF5, KLF9, KLHDC8A, KLHL1, KLHL13, KLHL14, KLHL17, KLHL32, KLHL4, KLHL6, KRT18, KRT19, KRT8, KYNU, L2HGDH, LACTB2, LAGE3, LAMA1, LAMA2, LAMA4, LAMB1, LAMB3, LAMC2, LAMP2, LAMP5, LAPTM5, LARGE2, LARP4, LARP6, LBH, LCA5L, LDAF1, LDB2, LDHB, LDHD, LDLRAD4, LDLRAP1, LEF1, LEFTY1, LEFTY2, LEPR, LGALS1, LGALS2, LGALSL, LGMN, LGR5, LHFPL1, LHFPL6, LHPP, LHX1, LHX9, LIF, LIMD2, LIPC, LIPG, LIPH, LLGL2, LMAN2L, LMBRD1, LMBRD2, LMO1, LMO2, LMO7, LNX2, LONRF3, LOXL2, LPCAT2, LPCAT3, LPGAT1, LPIN3, LPL, LRATD1, LRCH2, LRFN5, LRP2, LRPAP1, LRR1, LRRC19, LRRC31, LRRC3B, LRRC4, LRRC7, LRRC70, LRRC75B, LRRIQ3, LRRK2, LRRTM4, LRWD1, LSM3, LSM7, LSP1, LSR, LTBP2, LUM, LUZP2, LXN, LY6H, LYN, LYPD6B, LYSMD2, LYVE1, LZTR1, LZTS3, MACC1, MACIR, MADCAM1, MAF, MAFF, MAGI3, MAL, MAL2, MAN1A1, MAN2A1, MANBA, MAOA, MAOB, MAP1LC3C, MAP3K1, MAP4K2, MAP7, MAPK11, MAPK13, MAPKAPK3, MAPRE2, MARCHF2, MARCHF3, MARVELD2, MARVELD3, MASP1, MATCAP2, MATK, MATN4, MB21D2, MBP, MCAM, MCCC1, MCCD1, MCOLN3, MCTP1, MCTS1, MCUB, MDFI, MDGA1, MEF2C, MEIS1, MEOX1, MEOX2, MERTK, METTL21A, METTL23, METTL24, METTL27, METTL3, MEX3B, MFAP3L, MFHAS1, MGAT3, MGLL, MGP, MIA2, MIF, MINDY2, MIPEP, MISP3, MITF, MKNK2, MKX, MLKL, MLLT11, MMD, MME, MMP1, MMP2, MMP7, MMP9, MMRN1, MMRN2, MNMIP1, MOB1B, MOB3B, MOGAT3, MOXD1, MPC2, MPP1, MPP3, MPPED2, MPV17L, MRC1, MRPL17, MRPL36, MRPL51, MRPS11, MRPS34, MSI2, MSLN, MSRB1, MST1, MSTN, MSX1, MT1E, MT1F, MT1G, MT1H, MT1X, MT2A, MTFR1, MTHFD2, MTTP, MTURN, MUC19, MVD, MVP, MXD1, MYCT1, MYDGF, MYH3, MYL11, MYL6, MYL6B, MYO1A, MYO3A, MYO3B, MYO5B, MYO6, MYO7A, MYO7B, MYO9A, MYOCD, MYOM3, MZT2A, N4BP3, NAA38, NACA, NAV3, NBL1, NCOA2, NCR3LG1, NCS1, NDFIP2, NDRG1, NDUFA1, NDUFA3, NDUFA5, NDUFAF8, NDUFB1, NDUFB2, NDUFB8, NDUFS5, NEDD8, NEFM, NENF, NETO2, NEU1, NEXMIF, NFIX, NGEF, NHERF4, NHS, NHSL1, NHSL3, NICOL1, NIPAL1, NIPSNAP3B, NIT2, NKAIN3, NLRC3, NLRC5, NME1, NME4, NME5, NOP10, NOP53, NOS3, NOTCH4, NOVA2, NPC1L1, NPDC1, NPM3, NPR3, NPTX2, NPW, NPY1R, NPY5R, NQO1, NR1H3, NR5A2, NRCAM, NRXN1, NSUN7, NT5E, NTAN1, NTAQ1, NTF4, NTHL1, NTN4, NUAK1, NUDT16, NUMB, NUP62CL, NWD2, NXT1, NYAP1, OCA2, OCEL1, OCLN, OGDHL, OGN, OIT3, OLFML1, OPRK1, OPTN, OSR1, OST4, OVOL1, P2RX4, P3H1, PACC1, PACSIN2, PADI2, PAH, PAIP2B, PAK3, PALD1, PALM3, PALMD, PAMR1, PANK1, PAPLN, PAPSS1, PAQR5, PARD6B, PARM1, PARP9, PATJ, PAX8, PBK, PBLD, PBX3, PBX4, PC, PCDH1, PCDH10, PCDH11X, PCDH12, PCDH7, PCGF5, PCK1, PCK2, PCNA, PCOLCE2, PCSK1, PCSK5, PCSK6, PDE4B, PDGFA, PDGFB, PDK3, PDLIM1, PDZD4, PDZK1, PDZRN3, PEA15, PECAM1, PECR, PELI1, PELI2, PENK, PEPD, PEX5, PFKP, PFN1, PGAM2, PGAP4, PGBD5, PGF, PGGHG, PGM5, PGPEP1, PHETA2, PHLDA1, PHLDA3, PHYHIPL, PI15, PI4K2B, PIDD1, PIEZO1, PIGS, PIK3CD, PIK3CG, PIK3R6, PIP5KL1, PITX2, PKD1L1, PKDCC, PKHD1, PKLR, PKP2, PKP3, PKP4, PLA1A, PLA2G12B, PLA2G4A, PLA2G4C, PLA2G4F, PLAAT3, PLAGL1, PLAT, PLAU, PLBD1, PLCB4, PLCD4, PLCH1, PLCL1, PLD5, PLEKHA2, PLEKHA6, PLEKHA7, PLEKHB2, PLEKHF2, PLEKHG6, PLEKHH1, PLEKHO1, PLIN2, PLIN5, PLK2, PLOD2, PLP1, PLPP2, PLPP4, PLS1, PLS3, PLSCR4, PLVAP, PLXDC1, PMAIP1, PMEPA1, PMP22, PNMA3, PNP, PODN, POLR2L, POP7, POPDC1, POPDC3, POSTN, POU3F3, PPARA, PPARGC1A, PPIC, PPIP5K1, PPL, PPM1F, PPM1L, PPP1R14B, PPP1R14C, PPP1R16B, PPP1R18, PPP1R1A, PPP1R21, PPP1R3A, PPP1R9A, PRADC1, PRDM1, PREX1, PREX2, PRICKLE4, PRKAA2, PRKAB1, PRKAG2, PRKCH, PRKG2, PRKN, PRLR, PRND, PROCR, PRR15, PRR15L, PRR35, PRR5L, PRRG2, PRRG4, PRSS23, PRSS51, PRSS57, PRSS8, PRUNE2, PSAT1, PSENEN, PSMA1, PSMA7, PSMB5, PSMD8, PSPH, PTCH1, PTCHD1, PTCHD4, PTER, PTGER3, PTGR1, PTGR3, PTH2R, PTN, PTP4A3, PTPN13, PTPN3, PTPN5, PTPRB, PTPRF, PTPRJ, PTPRM, PTPRQ, PTPRR, PTTG1, PTX3, PURA, PURB, PXDC1, PXYLP1, PYCARD, PYCR1, PYROXD1, QPCT, QPRT, RAB11FIP3, RAB15, RAB17, RAB25, RAB29, RAB36, RAB37, RAB38, RAB3B, RAB3D, RAB3IP, RAB5IF, RABAC1, RALGDS, RALGPS2, RAMP2, RANBP1, RAP1GAP2, RAP2B, RAPGEF3, RAPGEF5, RARRES2, RASEF, RASGRF2, RASGRP1, RASGRP2, RASGRP3, RASIP1, RASL11B, RASL12, RASSF2, RASSF3, RASSF4, RASSF6, RBM20, RBM24, RBM47, RBX1, RCAN2, RCN3, RCSD1, RDH10, REEP6, RELL2, RELN, RELT, REPS2, RFC4, RFLNB, RFPL2, RFX8, RGCC, RGL3, RGS16, RGS19, RGS2, RGS3, RGS4, RGS5, RGS7BP, RGS9, RGS9BP, RHOB, RHOBTB1, RHOD, RHOF, RHOJ, RHPN2, RIDA, RINL, RIPK4, RNASE1, RNASE6, RNF128, RNF166, RNF175, RNF215, ROBO4, ROMO1, RORB, RPL10A, RPL11, RPL13, RPL13A, RPL18A, RPL19, RPL21, RPL24, RPL26, RPL27A, RPL29, RPL31, RPL32, RPL34, RPL35, RPL35A, RPL36, RPL36AL, RPL37, RPL37A, RPL38, RPL39, RPL39L, RPLP2, RPP25, RPRD2, RPS12, RPS13, RPS15A, RPS18, RPS19, RPS20, RPS24, RPS25, RPS26, RPS27, RPS27A, RPS6KA2, RPS6KL1, RRAGA, RRAGD, RRP36, RSAD2, RSPH3, RSPO2, RSPO3, RSU1, S100A11, S100A13, S100A14, S100A3, S100A4, S100A6, S100B, S1PR1, S1PR5, SACK1B, SALL1, SAMD11, SC5D, SCARA3, SCARF1, SCD5, SCIN, SCML4, SCN11A, SCN1A, SCN9A, SCNN1A, SCRN2, SCTR, SCX, SDC4, SEC14L6, SEC24D, SEC61B, SEC61G, SEL1L3, SELENOM, SELENOW, SEMA3D, SEMA4G, SEMA5A, SEMA6B, SERF2, SERPINA1, SERPINB3, SERPINB4, SERPINE1, SERPINE2, SERPINF1, SERPINF2, SERTAD4, SERTM1, SETD3, SFMBT2, SFRP1, SFRP4, SFXN3, SGIP1, SGK2, SGK3, SGMS1, SGMS2, SGPP1, SH2B3, SH2D3A, SH2D3C, SH3BP4, SH3D19, SH3KBP1, SH3TC1, SH3TC2, SH3YL1, SHANK2, SHC3, SHE, SHISA3, SHMT1, SHOX, SIAE, SIM1, SIPA1, SIPA1L1, SIPA1L2, SKAP2, SKOR1, SLC12A1, SLC12A2, SLC12A6, SLC12A7, SLC12A8, SLC13A1, SLC13A2, SLC13A3, SLC13A5, SLC16A10, SLC16A12, SLC16A4, SLC16A7, SLC17A1, SLC17A8, SLC17A9, SLC19A2, SLC19A3, SLC1A1, SLC1A3, SLC1A4, SLC22A11, SLC22A3, SLC22A5, SLC22A6, SLC22A7, SLC23A1, SLC25A25, SLC25A27, SLC26A1, SLC27A2, SLC28A1, SLC2A3, SLC2A6, SLC30A1, SLC30A2, SLC34A1, SLC34A2, SLC34A3, SLC35F2, SLC35F5, SLC37A4, SLC39A11, SLC39A14, SLC39A4, SLC39A5, SLC3A1, SLC40A1, SLC44A3, SLC44A4, SLC44A5, SLC45A3, SLC47A1, SLC4A4, SLC51A, SLC51B, SLC5A11, SLC5A8, SLC6A12, SLC6A13, SLC6A15, SLC6A17, SLC71A1, SLC7A2, SLC7A7, SLC8A3, SLC9A7, SLC9C1, SLCO2B1, SLCO4C1, SLCO5A1, SLIRP, SLITRK4, SLITRK6, SMAD1, SMAD6, SMAGP, SMIM1, SMIM10L2A, SMIM24, SMIM26, SMIM29, SMLR1, SMPDL3A, SMTN, SMTNL2, SNCA, SNCAIP, SNCG, SNRNP25, SNRPD2, SNRPE, SNRPG, SNRPN, SNTB1, SNU13, SNX29, SNX3, SNX30, SNX4, SOCS2, SOCS3, SOD2, SORBS2, SORCS1, SORCS3, SOWAHA, SOWAHB, SOX17, SOX18, SOX6, SOX7, SP6, SPARCL1, SPATA13, SPATA17, SPC24, SPEF2, SPIB, SPINT1, SPNS2, SPP1, SPRY4, SPSB1, SPTLC2, SPTLC3, SPX, SRPX, SRPX2, SSC4D, SSH3, SSR2, SSR4, SSTR2, SSUH2, SSX2IP, ST14, ST3GAL4, ST3GAL6, ST6GAL2, ST6GALNAC3, ST8SIA4, STAB1, STAR, STARD13, STARD9, STAT1, STC1, STEAP1B, STEAP2, STEAP3, STIM2, STK26, STK32A, STK32C, STK33, STMN2, STRADB, STX10, STX3, STXBP6, SUCNR1, SULT1B1, SULT1E1, SUMF2, SUSD2, SUSD3, SYBU, SYNJ2, SYNPR, SYPL1, SYPL2, SYT13, SYT7, SYT8, SYT9, SYTL2, TAB3, TACC1, TACSTD2, TAF10, TAFA1, TAFA2, TAGLN, TAL1, TAMALIN, TARDBP, TAX1BP1, TAX1BP3, TBC1D1, TBC1D4, TBC1D9, TBX15, TBX2, TBX3, TBX4, TBXA2R, TCEA3, TCEAL7, TCEAL8, TCF15, TCF19, TCF4, TCFL5, TCIM, TCN2, TCTN2, TDRD7, TEC, TEK, TENM1, TENT4B, TENT5A, TESMIN, TFAP2B, TFCP2L1, TFEC, TGFA, TGFB3, TGFBI, TGFBR2, THBD, THRB, THSD1, THSD4, THY1, THYN1, TICAM1, TIE1, TIMM10, TIMMDC1, TIMP1, TINAG, TINAGL1, TIPE1, TLE5, TLNRD1, TLR2, TLR4, TM4SF1, TM4SF18, TMA7, TMBIM1, TMBIM6, TMC4, TMCO4, TMED5, TMEM123, TMEM125, TMEM132C, TMEM139, TMEM140, TMEM143, TMEM144, TMEM150A, TMEM163, TMEM169, TMEM171, TMEM174, TMEM176A, TMEM176B, TMEM184A, TMEM192, TMEM196, TMEM200A, TMEM204, TMEM207, TMEM221, TMEM245, TMEM255B, TMEM37, TMEM45A, TMEM45B, TMEM52B, TMEM59L, TMEM63B, TMEM82, TMEM86A, TMOD2, TMPRSS2, TMPRSS4, TMSB10, TMSB4X, TMT1A, TMT1B, TMTC2, TNFAIP2, TNFAIP8, TNFRSF10A, TNFRSF10B, TNFRSF10D, TNFRSF11A, TNFRSF19, TNFRSF1B, TNFRSF4, TNFSF10, TNIK, TNIP3, TNMD, TNNT1, TOMM7, TP53I11, TP53RK, TP63, TPCN1, TPM2, TPM4, TPMT, TPPP, TRAP1, TRAPPC2L, TRAPPC3, TRIB3, TRIM14, TRIM16, TRIM22, TRIM46, TRIM47, TRIM6, TRIM60, TRIM71, TRIQK, TRIR, TRMT112, TRMT9B, TRPC6, TRPM4, TRPM5, TRPV2, TRPV4, TSEN15, TSPAN1, TSPAN12, TSPAN2, TSPAN33, TSPAN7, TSPAN8, TSPO, TST, TTC12, TTC22, TTC39A, TTC9, TTL, TTYH2, TUBA1A, TUBB4B, TUBB6, TUSC1, TWIST1, TXNIP, TXNL4A, UBA52, UBASH3B, UBE2T, UBTD1, UCHL1, UFD1, UGCG, UGT2A1, UGT2A3, UGT2B7, UGT3A1, UGT3A2, UGT8, ULBP3, UNC119B, UNC13C, UNCX, UQCRQ, USH1C, USHBP1, USP43, USP53, UTP4, VASH1, VAV2, VAV3, VIL1, VMAC, VSIG1, VSIR, VTN, WDR31, WDR72, WDR91, WDSUB1, WIF1, WNT16, WNT2B, WNT9A, WWC1, XPR1, YPEL2, ZBTB16, ZBTB18, ZBTB38, ZC3HAV1, ZDHHC23, ZEB1, ZFHX3, ZHX3, ZIC1, ZNF124, ZNF165, ZNF25, ZNF33B, ZNF366, ZNF385B, ZNF436, ZNF487, ZNF511, ZNF600, ZNF611, ZNF697, ZNF704, ZNF771, ZNF852
Column: NIHMS1634620-supplement-2.csv--Unnamed_0
Caption: stromal / fibroblast (THY1, DCN) development were upregulated at ratio 0 (R0) (Figure 4A, **Supplementary Table 2**)

Genes (57): AAMDC, ALCAM, C1QTNF4, CDC42EP5, CDH11, CLDN11, CNMD, CNN3, COL11A1, COL12A1, COL2A1, COL5A2, COL9A1, COL9A2, CPED1, DHRS3, EIF3E, FBN1, FZD2, ID1, IL11RA, LGALS3, LIMCH1, MAB21L1, MAB21L2, MECOM, MIA, OAF, PCDH18, PCOLCE, PDGFRA, PKIB, PMP22, POSTN, PSMG1, PTN, RALYL, RPS12, SEMA3D, SEMA6A, SFRP2, SLITRK5, SOBP, SORBS2, SOSTDC1, SOX5, SOX6, SOX9, SPATS2L, SPOCK3, TCF12, TENT5A, THSD7A, USH1C, VIM, WFDC2, ZFHX4
Column: NIHMS1634620-supplement-3.xlsx-Cluster_0-Unnamed_0; NIHMS1634620-supplement-3.xlsx-Cluster_0-gene
Caption: of endothelial, stromal and nephron clusters in all organoid conformations (Extended Data Figure 6A–C, **Supplementary Table 3**)

Genes (75): ANKRD50, ATP2B1, BCHE, C1orf54, CAMK2N1, CCDC80, CDH2, CDKN1C, CNTNAP2, CRABP2, CUX1, DEGS1, EDNRA, EGR1, FBN2, FLRT3, FOS, GATA3, GYPC, HOXA10, HOXA11, ID2, IER2, IGDCC3, KCNG1, KCNJ2, LBX1, LBX2, LGR5, LIMD2, LRRN3, LUZP2, LYPD1, MAF, MAN2A1, MAP1B, MEIS2, MSTN, NDNF, NEFM, NKAIN3, NOVA1, NR2F1, NR2F2, OLFML2B, PCDH17, PCDH7, PCSK1N, PDGFA, PDGFC, PITX2, PLCB1, POU4F1, PRKG1, RBP1, RDH10, RIMS2, S100A11, SAMD11, SERPINI1, SIX1, SIX2, SLC44A1, SLC8A1, SMAD9, SNCA, SOX11, SSBP4, STMN2, TAC1, TMEM108, TPM2, TUBA1A, VCAM1, ZFHX3
Column: NIHMS1634620-supplement-3.xlsx-Cluster_1-Unnamed_0
Caption: of endothelial, stromal and nephron clusters in all organoid conformations (Extended Data Figure 6A–C, **Supplementary Table 3**)

Genes (79): ANKRD50, ATP2B1, BCHE, C1orf54, CAMK2N1, CCDC80, CDH2, CDKN1C, CNTNAP2, CRABP2, CUX1, DEGS1, EDNRA, EGR1, FBN2, FLRT3, FOS, GATA3, GYPC, HOXA10, HOXA11, ID2, IER2, IGDCC3, KCNG1, KCNJ2, LBX1, LBX2, LGR5, LIMD2, LRRN3, LUZP2, LYPD1, MAF, MAN2A1, MAP1B, MEIS2, MSTN, NDNF, NEFM, NKAIN3, NOVA1, NR2F1, NR2F2, OLFML2B, PCDH17, PCDH7, PCSK1N, PDGFA, PDGFC, PITX2, PLCB1, POU4F1, PRKG1, RBP1, RDH10, RIMS2, S100A11, SAMD11, SEMA3D, SERPINI1, SIX1, SIX2, SLC44A1, SLC8A1, SMAD9, SNCA, SOBP, SOX11, SPOCK3, SSBP4, STMN2, TAC1, THSD7A, TMEM108, TPM2, TUBA1A, VCAM1, ZFHX3
Column: NIHMS1634620-supplement-3.xlsx-Cluster_1-gene
Caption: of endothelial, stromal and nephron clusters in all organoid conformations (Extended Data Figure 6A–C, **Supplementary Table 3**)

Genes (77): ADAMTS6, AFF2, BASP1, BOC, CALD1, CAPN6, CBLN2, CCN1, CFH, CNRIP1, COL1A2, COL6A2, CRABP1, CRLF1, CSRP2, CXCL12, DOK5, EBF3, EFNA5, EGFL6, ELAVL2, EPHA4, ETS2, ETV1, EYA1, FAT3, FRZB, FZD8, GAS2, GNAS, GRP, H1-0, HGF, HOXC10, HOXD9, IGFBP2, IGFBP5, IRX1, JARID2, JUND, KCTD12, LIMA1, LRIG3, MBP, MEIS1, MEX3B, NBEA, NFIB, OGN, OPRK1, OSR1, PALMD, PCDH10, PEG10, PHLDA1, PHLDB2, PRRX1, RASL11B, RGS3, RND3, RPS11, SCX, SEMA3A, SEPTIN6, SERTAD4, SETBP1, SHISA3, SOX4, SPARCL1, SPOCK1, SPRY2, SVIL, TES, TMEM163, TMEM59L, TMSB4X, TRPS1
Column: NIHMS1634620-supplement-3.xlsx-Cluster_2-Unnamed_0
Caption: of endothelial, stromal and nephron clusters in all organoid conformations (Extended Data Figure 6A–C, **Supplementary Table 3**)

Genes (89): ADAMTS6, AFF2, BASP1, BOC, CALD1, CAPN6, CBLN2, CCN1, CDC42EP5, CFH, CNRIP1, COL12A1, COL1A2, COL6A2, CRABP1, CRLF1, CSRP2, CXCL12, DOK5, EBF3, EFNA5, EGFL6, ELAVL2, EPHA4, ETS2, ETV1, EYA1, FAT3, FRZB, FZD2, FZD8, GAS2, GNAS, GRP, H1-0, HGF, HOXC10, HOXD9, IGFBP2, IGFBP5, IRX1, JARID2, JUND, KCTD12, LIMA1, LRIG3, MAB21L1, MAB21L2, MBP, MECOM, MEIS1, MEX3B, NBEA, NFIB, OGN, OPRK1, OSR1, PALMD, PCDH10, PDGFRA, PEG10, PHLDA1, PHLDB2, PRRX1, PTN, RASL11B, RGS3, RND3, RPS11, SCX, SEMA3A, SEPTIN6, SERTAD4, SETBP1, SFRP2, SHISA3, SOX4, SPARCL1, SPOCK1, SPRY2, SVIL, TENT5A, TES, TMEM163, TMEM59L, TMSB4X, TRPS1, VIM, ZFHX4
Column: NIHMS1634620-supplement-3.xlsx-Cluster_2-gene
Caption: of endothelial, stromal and nephron clusters in all organoid conformations (Extended Data Figure 6A–C, **Supplementary Table 3**)

Genes (42): ADCYAP1, ALKAL2, AMOT, CCDC88A, CITED1, CNKSR2, COXFA4, EPHA3, FAT1, FGF7, FSTL5, FTH1, FTL, GSC, H3-3B, HAND2, HOXC11, ITM2A, JUNB, MAP2, MAST4, MET, MID1, MLLT11, NAV3, NFE2L2, NQO1, NTM, PRDX1, PTPN14, RFLNB, RGCC, ROBO1, RSPO3, SNTG1, SPRY1, ST8SIA4, TCF7L2, TKT, TUT4, TXNRD1, UCHL1
Column: NIHMS1634620-supplement-3.xlsx-Cluster_3-Unnamed_0
Caption: of endothelial, stromal and nephron clusters in all organoid conformations (Extended Data Figure 6A–C, **Supplementary Table 3**)

Genes (67): ADCYAP1, ALKAL2, AMOT, ATP2B1, CAMK2N1, CCDC88A, CITED1, CNKSR2, CNTNAP2, COXFA4, CRABP2, EGR1, ELAVL2, EPHA3, FAT1, FGF7, FLRT3, FOS, FSTL5, FTH1, FTL, GSC, H3-3B, HAND2, HOXC11, IER2, ITM2A, JUNB, LBX1, LIMA1, LRRN3, MAP1B, MAP2, MAST4, MEIS2, MET, MID1, MLLT11, NAV3, NFE2L2, NQO1, NTM, PCDH17, PDGFC, PHLDA1, PITX2, PRDX1, PTPN14, RFLNB, RGCC, ROBO1, RSPO3, SIX1, SIX2, SLC8A1, SNTG1, SOX4, SPRY1, ST8SIA4, SVIL, TAC1, TCF7L2, TKT, TUBA1A, TUT4, TXNRD1, UCHL1
Column: NIHMS1634620-supplement-3.xlsx-Cluster_3-gene
Caption: of endothelial, stromal and nephron clusters in all organoid conformations (Extended Data Figure 6A–C, **Supplementary Table 3**)

Genes (631): ABRAXAS1, ADAMTS1, ADD3, ADI1, AEBP1, AFAP1L2, AFDN, AGRN, AGTRAP, AIF1, AIF1L, AIG1, AKAP12, ALKBH7, ANAPC16, ANK3, ANXA1, ANXA2, AP1M2, APLP2, APOA1, APOE, APRT, AQP3, ARF1, ARGLU1, ARHGAP24, ARHGAP28, ARHGAP29, ARHGAP5, ARHGEF12, ARHGEF3, ARL1, ARL3, ARMCX3, ARPC3, ATOX1, ATP13A3, ATP1A1, ATP1B1, ATP2C1, ATP5F1D, ATP5IF1, ATP6AP1, ATP6AP2, ATP6V0B, ATP6V1G1, ATRAID, B3GAT3, B4GAT1, BCAM, BCAP31, BEX1, BEX2, BEX4, BGN, BMP7, BSG, BST2, C19orf81, C1QTNF7, C1orf21, C5orf15, CADM1, CALR, CALU, CANX, CAPNS1, CAST, CAV1, CAV2, CAVIN2, CCBE1, CCN2, CCPG1, CCZ1, CD151, CD164, CD200, CD46, CD59, CD9, CDC50A, CDH3, CDH6, CDK6, CDV3, CEBPD, CELF2, CELSR2, CETN2, CFL2, CGNL1, CHCHD5, CHCHD7, CHD7, CHST2, CIB1, CITED2, CKB, CLDN1, CLDN3, CLDN5, CLEC11A, CLEC18A, CLIC5, CLTA, CLU, CMTM6, CNDP2, CNTFR, COA8, COL18A1, COL1A1, COL4A1, COL4A2, COMMD8, COMT, COPZ1, COX14, COX17, COX20, COX5B, COX7A2L, CPD, CPEB4, CPVL, CPXM1, CRB2, CREB3L2, CREG1, CREM, CRIM1, CRYZ, CST3, CST5, CSTB, CTNNAL1, CTNND2, CTSB, CTSC, CTSD, CTSL, CTSZ, CTTNBP2, CTXN1, CXADR, CXXC4, CXXC5, CYBA, CYSTM1, DAAM1, DACH1, DAD1, DAG1, DAPL1, DCAF8, DCBLD2, DCDC2, DCUN1D1, DCXR, DDR1, DERL1, DEUP1, DLG2, DNAJB9, DNAJC15, DNAJC3, DNPH1, DOC2B, DPF3, DPPA4, DSC2, DSG2, DSP, DSTN, DUSP23, DUSP26, DYNLL1, DYNLT1, E2F3, EFNB1, EFNB2, EIF1AY, EIF3M, EMC10, EMID1, ENDOG, ENPEP, EPB41L5, EPCAM, EPHX1, EPS8L1, EPSTI1, ERI3, ERLEC1, ESAM, ESCO1, ETFB, EZR, F2R, FAM3C, FBXO21, FIS1, FKBP2, FMC1, FNDC3B, FOXC2, FOXD1, FOXD2, FOXP1, FRAS1, FREM1, FREM2, FRMD4B, FRY, FXYD1, FYN, GABARAPL2, GADD45A, GALNT2, GAREM1, GAS1, GAS6, GATM, GCSH, GINM1, GLIPR2, GNPDA1, GOLGA4, GOLGB1, GOLM1, GPC3, GPC6, GRN, GTF2H5, GUCY1B1, GULP1, H2AC25, H2AJ, HEPACAM, HEPN1, HERC2, HES4, HEY1, HEY2, HIPK2, HLA-A, HLA-DMB, HM13, HMGCS1, HMGN3, HMGN5, HOMER2, HOXD1, HS3ST3B1, HSBP1L1, HSP90B1, HSPA5, HTRA1, IARS1, ID3, ID4, IER3IP1, IFI16, IFI27L1, IFNAR1, IGFBP4, IGFBP7, IL13RA1, IL1R1, INSIG1, ISYNA1, ITFG1, ITGA3, ITGA6, ITGB1, ITIH5, ITM2B, JAG1, JTB, JUP, KANK1, KAZN, KCNH2, KCNJ16, KDELR1, KIRREL1, KIRREL2, KLK6, KLRB1, KRT19, KRT8, KTN1, LAMA5, LAMB2, LAMC1, LAMP1, LAMP2, LAMP5, LAMTOR4, LAPTM4B, LBH, LEFTY1, LEPROT, LHX1, LIFR, LITAF, LMNA, LRP10, LRP2, LRPAP1, LRRC8A, LRRTM1, LTBP1, MAF1, MAFB, MAGI2, MAP1LC3B, MAPK10, MAPK6, MAT2A, MCC, METRNL, MGST1, MICOS13, MLXIP, MRPL41, MRPL57, MSI2, MSMO1, MSRB1, MT-CO1, MT-CO2, MT-CO3, MTHFD2L, MTR, MTRES1, MVB12A, MXRA7, MXRA8, MYDGF, MYEF2, MYH9, MYL12B, MYL9, MYOF, NAA38, NAV2, NBPF14, NCSTN, NDFIP1, NDUFA12, NDUFA5, NDUFB2, NDUFB9, NDUFC1, NDUFV3, NEBL, NECTIN2, NECTIN3, NES, NEU1, NFE2L1, NHERF1, NHERF2, NIBAN1, NID1, NID2, NOTCH2, NOTCH3, NPC2, NPHS1, NPHS2, NPNT, NPR1, NPTN, NPW, NR2F6, NRGN, NRIP1, NRP2, NT5C, NTRK2, NUCB2, OAZ1, OCIAD1, ODC1, OGFRL1, OLFM3, OLFML2A, OSBPL1A, PABPN1, PAG1, PALLD, PALS1, PAPPA, PARD3B, PARD6B, PARD6G, PAWR, PAX2, PAX8, PBX2, PCBD1, PCDH9, PCDHGA12, PCP4, PDE4DIP, PDE6B, PDGFD, PDIA3, PDIA4, PDIA6, PDK3, PDLIM1, PDLIM2, PDLIM5, PELI1, PERP, PGAM2, PGLS, PHPT1, PIGP, PKM, PLA2R1, PLAC1, PLEKHA5, PLOD2, PLPP3, PLTP, PLXND1, PNKD, PODXL, PON2, PPIB, PPIC, PPP1CA, PPP1R16A, PPP1R1A, PPP1R9A, PPP2R2B, PRDX6, PRKAR2B, PRSS23, PSAP, PSMD8, PSME4, PTPN13, PTPRD, PTPRO, PTS, QPRT, RAB11FIP1, RAB13, RAB2A, RAB6B, RAB7A, RAD23B, RASSF8, RBFOX1, RBM47, RBMS1, RBPMS, RCN1, REEP3, REEP5, RERG, RHEB, RNF139, RNF181, ROBO2, RPN2, RPS27L, RRBP1, RTN3, S100A1, S100A13, S100A16, S100A4, S100A6, SARAF, SATB2, SBSPON, SCAF11, SDC2, SEC11C, SEC14L1, SEL1L, SELENOF, SELENOP, SELENOT, SEMA3B, SEMA6D, SEPTIN11, SEPTIN8, SERF2, SERINC1, SERINC5, SERPINB9, SESN3, SFRP1, SFXN2, SGK1, SGMS1, SIL1, SKAP2, SKP1, SLBP, SLC16A1, SLC16A10, SLC20A2, SLC25A26, SLC39A10, SLC48A1, SMCO4, SMDT1, SMIM30, SMS, SORL1, SORT1, SOST, SPAG17, SPARC, SPINT2, SPTAN1, SPTLC2, SQOR, SRGAP1, SRSF5, ST3GAL6, STK24, STMP1, STON1, STON2, STRBP, STT3B, STX7, STXBP3, SUCO, SYAP1, SYNGR2, SYT1, TAX1BP1, TBCA, TBXAS1, TCEAL2, TCEAL3, TCF21, TCIM, TCTN1, TESC, TET3, TFF3, TGFBR3, THRB, TIMM8B, TIMP3, TJP1, TLE1, TM7SF2, TM9SF3, TMBIM4, TMBIM6, TMCC3, TMED10, TMED2, TMED4, TMED9, TMEM106B, TMEM132A, TMEM14B, TMEM150C, TMEM178A, TMEM179B, TMEM205, TMEM266, TMEM50A, TMEM59, TNNI1, TNNT2, TNRC6C, TPM1, TPP1, TPPP3, TRABD2B, TRAM1, TRAM2, TRIB1, TRIM37, TRIM8, TSC22D1, TSEN15, TSPAN12, TSPAN2, TSPAN3, TSPAN5, TSPAN8, TST, TSTD1, TTYH1, TUBB4B, TXNIP, TXNL4A, TYRO3, UACA, UBE2G2, UBL3, UCP2, UNC5C, UQCR10, VAMP2, VAMP5, VAMP8, VAPA, VEGFA, WDR86, WNT2B, WT1, XBP1, YBX3, YPEL5, YWHAZ, ZBTB10, ZBTB20, ZBTB7C, ZC3H14, ZEB2, ZFP36L2, ZFTRAF1, ZNF770
Column: NIHMS1634620-supplement-3.xlsx-Cluster_4-Unnamed_0
Caption: of endothelial, stromal and nephron clusters in all organoid conformations (Extended Data Figure 6A–C, **Supplementary Table 3**)

Paper: PMC7855371 (part 3 of 5)
